Paper: PMC6513739
Source: Rummagene, which extracts columns of genes from supplementary tables. Genes are given as human symbols even where the study used another organism, and not in the table's order.

Column: cjcr-31-2-375.nxml--Gene_name
Caption: **Table 4**  Categories of final selected candidate ribosomal proteinsRPS15ARPL14MRPL2RPS6KA3RPLP1RPL10AMRPL37MRPL23RPL22RPS6KA1RPS9MRPS23MRPL19MRPL49RPL18RPL35MRPS9RPL36RPL13ARPL27MRPS6RPL10MRPL24MRPL47RPS27MRPL39MRPL10MRPL41
Genes (28): MRPL10, MRPL19, MRPL2, MRPL23, MRPL24, MRPL37, MRPL39, MRPL41, MRPL47, MRPL49, MRPS23, MRPS6, MRPS9, RPL10, RPL10A, RPL13A, RPL14, RPL18, RPL22, RPL27, RPL35, RPL36, RPLP1, RPS15A, RPS27, RPS6KA1, RPS6KA3, RPS9
